Paper: PMC8742130
Source: Rummagene, which extracts columns of genes from supplementary tables. Genes are given as human symbols even where the study used another organism, and not in the table's order.

Column: 41598_2021_3863_MOESM4_ESM.docx-0-Gene_symbol
Caption: mimic group compared to the vehicle group (all upregulated genes are shown in Table **S3**)  Supplementary Table S3
Genes (554): AADAT AASDH ABCF1 ABCF3 ABHD6 ABI1 ACACB ACAD9 ACAP3 ACVR2B ADPGK AFAP1L1 AGPAT4 AHCTF1 AK7 AKAP6 AKIP1 ALG10 ALG10B ANKRD11 ANKRD12 ANKRD36C ANKRD42 ANKRD45 ANKRD9 ANO10 ANXA2 ANXA6 AP5B1 APAF1 APCDD1 APOL4 APOOL ARF3 ARG2 ARHGAP28 ARID3A ARL10 ARMC8 ARPC5 ASF1A ASTN1 ATP13A2 ATP2A2 ATP2B1 ATP5PB ATP6V0A2 ATXN1L ATXN7 AUH BAG4 BAG5 BAP1 BCAT2 BCL11A BCL2 BCR BICD1 BLOC1S2 BLVRA BMAL2 BMP8B BNIP1 BNIP3 BOLA1 BROX C2CD4C CA1 CACYBP CADM3 CALD1 CALU CAPN12 CAPN5 CAPN8 CAPS2 CC2D2A CCAR2 CCDC126 CCDC14 CCDC186 CCDC188 CCNG2 CD2AP CDC27 CDC42BPB CDK11A CDKL3 CDKN1A CDON CEBPG CENPH CENPL CENPQ CEP126 CEP131 CFAP44 CHDH CHKA CIAO1 CLBA1 CLDN3 CLSTN2 CLTA CNEP1R1 CNPY4 CNTFR COLEC11 COQ7 CPEB2 CPSF2 CRABP2 CRAT CROCC CSK CSKMT CTDSP1 CTDSPL CYFIP2 DCUN1D2 DDTL DENND6A DHX57 DNAAF4 DNPEP DOK6 DRAP1 DSTN DTNBP1 DTWD1 DTX2 DUSP8 DYNC2I2 DYNC2LI1 DYNLT2 DYRK2 E2F3 ECHDC3 EDA2R EFR3A EFTUD2 EGFL8 EIF2B3 ELK4 ENC1 ENGASE ENTPD4 ENTPD7 EPB41L4A EPOR ERCC2 ERI3 ESYT1 ETFDH EXOSC9 F3 FAM111A FAM124A FAM174B FAM20C FAM234A FANK1 FARP1 FCGBP FDX2 FHL1 FLYWCH1 FOXK1 FOXO6 FRMD8 FRYL FTSJ1 FUT4 GABRP GAS6 GBE1 GGA3 GIGYF2 GLIS3 GMIP GMPPB GMPR GNG11 GOLGA3 GPATCH3 GRINA GUCA1A GXYLT1 HABP4 HACL1 HAUS5 HAUS7 HAX1 HDAC6 HELZ2 HERC3 HES1 HES7 HMG20B HSD3B1 HYCC2 IDI1 IGFBP4 IGSF8 IK INPP1 INSIG2 INTS14 IRAK4 IRS2 ITGA6 ITPR1 JAKMIP2 KAT5 KATNAL1 KCND1 KCNJ11 KCNK6 KCNN3 KCTD17 KCTD2 KDELR3 KDM7A KIAA0319L KIF26B KIF3B KIF5C KIFC2 KITLG KLC1 KLF13 KLF16 KLHDC9 KLHL15 KLHL2 KLHL28 KLLN KMT2C KMT2E KMT5C KPNA5 KTI12 LACTB LAYN LBR LCMT1 LHFPL2 LINGO1 LMNTD1 LMO4 LRR1 LSM10 LSM14A LTBP3 MAGED4B MAGI3 MALT1 MAN2A2 MAP1B MAP4K1 MAPK3 MAPK4 MAPKAPK2 MCRS1 MED20 MEIS3 METRN METRNL METTL22 MFSD1 MFSD8 MGAT4A MGAT4B MIDN MKRN2 MKRN3 MOSMO MOXD1 MPDU1 MRC2 MROH6 MRPL28 MRPL53 MTCL2 MTCL3 MTHFD2 MTIF3 MTSS2 MYADM MYO19 MYPOP N4BP1 NANS NARS1 NASP NBEAL1 NCOA4 NCS1 NDST1 NEFL NEO1 NET1 NIPA1 NKRF NLK NOTCH3 NUBP2 NUBPL NUDT1 NUDT17 NYAP1 OGFOD3 OGFR OLFM2 OPRL1 ORC4 OSMR OVCA2 P3H1 PA2G4 PABIR2 PACRG PANK2 PARPBP PBXIP1 PCDHB16 PCDHB8 PCID2 PCNX1 PDCD10 PDE4B PDE5A PDE7B PDF PDRG1 PEG10 PELO PELP1 PER1 PEX11A PEX14 PFKP PGF PGPEP1 PHKB PIK3CB PIK3CD PIM3 PIP5K1C PITPNM1 PKN1 PKP2 PLAAT3 PLEKHA8 PLEKHB1 PLEKHJ1 PLEKHM1 PLSCR1 PLXNA1 PLXNA2 PLXNB2 PMEPA1 PML PNMA2 POMP PPARGC1A PPP1R15A PPP1R18 PPP2R3B PPP2R3C PPP3CC PRAME PRELID3A PRPSAP1 PSD PSENEN PSMB6 PSMF1 PTAR1 PTEN PTGER2 PTPRN2 QNG1 RAB12 RAB1B RAB33A RAB36 RABAC1 RABL3 RAD21 RALY RAP1GAP RAPGEF1 RARB RASSF1 RBKS RBM15B RCAN1 RCBTB2 RD3 RDH5 REEP2 RELL2 REV3L RGPD5 RGPD6 RGS17 RHOU RIC1 RNF122 RNF168 RNH1 RPTOR RRAGD RRM2B RSKR S100A10 SAMD10 SAMD9 SAMTOR SAV1 SAXO6 SBF1 SBK1 SCAMP3 SCAMP5 SCAPER SCARF2 SEC61A2 SESN2 SGPP1 SGPP2 SLC19A1 SLC20A1 SLC25A33 SLC27A2 SLC2A4RG SLC35A1 SLC36A1 SLC38A2 SLC67A1 SLX4 SMARCA4 SMC5 SMG1 SMIM20 SMIM8 SNAPC1 SNX1 SNX10 SPART SPATA13 SPATA18 SPECC1L SPICE1 SPOUT1 SPRY2 SRCAP SRRM3 SRSF3 SSH2 STARD10 STK35 STX16 SURF1 SYN2 SYNJ2BP SYNM SYT16 SYVN1 TACC3 TAGLN2 TAOK1 TAOK2 TBC1D22A TBXA2R TEC TEX2 TFEB TGFB1 THOC1 THOP1 TLCD1 TLNRD1 TM7SF3 TMCC1 TMCO6 TMED2 TMEM127 TMEM151B TMEM218 TMEM245 TMEM63A TMEM80 TRAF3IP2 TRIQK TRO TSC1 TSC22D2 TTC3 TUBB6 TUSC1 UBE2O UBN1 UBR5 UNC13D UPP1 USE1 USP54 UVRAG VAMP2 VAPA VDAC2 VHL VPS35 VPS35L VPS4A VPS9D1 WDR18 WRAP53 YARS1 YKT6 ZBTB43 ZC2HC1A ZC3H18 ZCCHC3 ZFP30 ZFP92 ZIK1 ZIM2 ZMYM3 ZMYND11 ZNF157 ZNF229 ZNF274 ZNF3 ZNF329 ZNF408 ZNF433 ZNF438 ZNF439 ZNF45 ZNF490 ZNF514 ZNF564 ZNF646 ZNF654 ZNF680 ZNF695 ZNF707 ZNF708 ZNF81 ZNF92 ZSWIM8

Column: 41598_2021_3863_MOESM3_ESM.docx-0-Gene_symbol
Caption: the mimic group compared to the vehicle group (downregulated genes are shown in Table **S2**)  Supplementary Table S2
Genes (376): ABHD14A ABTB3 ACBD4 ACSF3 ADGRL1 ADIPOR2 ADISSP ADM AGGF1 AGMAT AHCYL1 AK5 AKAP7 AKR1A1 AKR1B1 ALG14 ALG9 AMMECR1 ANKRD1 ANKRD40 AP3B2 APOL4 ARAF ARB2A ARFIP1 ARHGAP29 ARHGAP4 ARL14EP ARRB2 ARSJ ARSL ASCL1 ASIC1 ATIC ATOH8 ATP6V1E2 B9D2 BAIAP2 BCAT1 BEND3 BEX1 BIRC5 BNC2 BNIP1 BPNT2 BST2 BTBD2 BUB3 C11orf24 C5orf24 CACUL1 CADM2 CARMIL1 CBS CCDC110 CCDC28A CCDC6 CCDC71 CCDC74B CCNI CCNY CCT8 CD248 CDCA7L CELF1 CENPB CETN2 CHD6 CHGA CLDN4 CLOCK CMTM3 CNNM1 CNRIP1 CNTNAP2 COTL1 COX4I2 CTDNEP1 CX3CL1 CYGB CYP51A1 DAND5 DCBLD2 DDX21 DDX56 DENR DEPTOR DHDH DHRS13 DIAPH2 DKK3 DLL3 DMWD DNMT3A DNPH1 DPAGT1 DRG2 DTWD1 DTX3L E2F2 EGLN3 EIF2S3 ELOVL2 EMID1 EMILIN3 ENY2 ETV4 ETV5 EXOSC3 EZR F12 FABP5 FAM120C FAM162B FAM204A FAM20B FBP1 FBRSL1 FEM1A FGFBP2 FGL1 FLRT1 FOLR1 FOXN3 FRMD3 FTH1 FUNDC2 FZD2 GADD45G GDE1 GET3 GFRA3 GJA1 GLA GLCE GLTP GMEB1 GMNN GNAI2 GPD1L GPR161 GPX7 GSKIP GTPBP4 H2AC18 H2AC19 H2AC25 H2AC6 H2AC8 H4C11 H4C12 HACL2 HDAC6 HERC6 HGH1 HMOX1 HPCAL4 HRK IBA57 ID1 IER3IP1 IFT20 IL32 IL4R JMY KCTD16 KEAP1 KIAA0040 KIAA1614 LAMP5 LARP4B LETM1 LFNG LGALSL LIMS1 LMF1 LMF2 LOC102724197 LPIN1 LRBA LSP1 LUZP2 LYRM7 MAGT1 MAOB MARCKS MDP1 MEA1 MEPCE METTL16 METTL22 MID1 MLXIP MON1B MORN1 MPZL1 MRM1 MRPL11 MRPL19 MRPS10 MRPS22 MSANTD3-TMEFF1 MXI1 MXRA8 MYORG NACA NACC1 NAPEPLD NARF NCOA5 NDUFA6 NEBL NEUROD1 NF2 NFATC4 NFE2L2 NGDN NIFK NLE1 NOS1 NPPA NR1D2 NRP2 NUDT4B OBP2A OGA PAIP2 PAQR4 PARP12 PARP14 PCDH17 PCOLCE PEX11G PEX16 PGAP3 PHF21B PLGRKT PLPP7 PNPLA2 PODXL2 POGZ POLR2C POLR2H POPDC2 POU6F1 PPAN-P2RY11 PPM1F PPP1CB PPP1CC PPP2R5A PRKX PSMB8 PTP4A3 PUM2 RAB26 RAB31 RABEP2 RAD1 RANBP3 RBCK1 RBM38 RBM6 RCOR3 RIMS3 RIN1 RNF149 RNF175 RPL22L1 RPP25 RPS6KA6 RPS7 RRP1B RTL5 RUNDC3A S100B SAMHD1 SAR1A SAT1 SECTM1 SEMA5A SEMA6A SEMA6B SERPINF1 SERPINI1 SF1 SFXN2 SH3GL1 SHMT1 SIL1 SIX5 SLC27A1 SLC27A5 SLC29A3 SLC39A3 SLC39A4 SLC44A3 SLC7A11 SMIM18 SMIM19 SNAP29 SNAPC1 SNRPD2 SNUPN SPCS1 SRF SSPN SSR1 SSR3 SSTR2 SSTR3 ST8SIA1 STOML2 SV2A SYCE3 SYMPK SYS1 TAF4B TAOK3 TBC1D24 TBL2 TBX3 TCHP TEAD1 THAP5 THBS3 THEM4 THSD7A TIMP3 TLE6 TM4SF4 TMEM119 TMEM129 TMEM254 TMEM39B TMEM53 TMPO TMX1 TNIP2 TNNT2 TPRG1L TPRN TRAK2 TRIM47 TSLIG3A TSPAN6 TSR1 TXLNA TXNL4A TXNRD3 UBE2D4 UBE2G2 VAMP7 VBP1 VIPR2 VOPP1 VSIG10 WARS2 WDFY1 WDR25 WFS1 XIAP YEATS4 YPEL1 ZBTB42 ZBTB7C ZDHHC9 ZFAND1 ZMYND10 ZMYND19 ZNF385A ZNF420 ZNF426 ZNF556 ZNF592 ZNF613 ZNF704
